Paper: PMC9032554
Gene lists read by software from the paper's tables and supplementary files (Rummagene). Names were converted to human gene symbols, whatever the organism studied; row order is not kept.

Column: ijms-23-04462.nxml--Receptors_on_HSC_Surface
Caption: presents a brief summary of various cell types contributing to the BM niches, whereas **Table 2**  Key molecules participating in HSC regulation by BM nichesCXCR4KITTGFBR1CD44TIE2VLA4CSF3RCSF1RMPLIGF1RRPTPZ1NOTCHEGFRCD82CXCR3B
Genes (11): CSF1R, CD82, KIT, TGFBR1, IGF1R, CD44, TEK, CSF3R, EGFR, MPL, CXCR4
